Paper: PMC6609629
Gene lists read by software from the paper's tables and supplementary files (Rummagene). Names were converted to human gene symbols, whatever the organism studied; row order is not kept.

Column: 41598_2019_Article_46064.nxml--Univariate_Analysis; 41598_2019_46064_MOESM2_ESM.xlsx-t-test_TCC-Violin_Plot-Supporting_data_Table_5_t-test_Metastatic_vs_primary_Moffitt_TCC_Data_Set; 41598_2019_46064_MOESM2_ESM.xlsx-t-test_GSE20134-Violin_Plot-Supporting_data_Table_6_t-test_metastatic_vs_primary_GSE21034
Caption: survival analysis for the HOTPAM9 genes in the Moffitt TCC data set revealed low NEK**2**  Univariate and Multivariable Recurrence-Free Survival Analysis for Primary Patients in MSKCC data setVariableAge at diagnosis (years)Gleason ScoreClinical Tumor StageLymph node involvementMargin StatusPSA at DiagnosisMKI67NEK2AURKABUB1CITHSPB8NCAPGTRPM8NUF2
Genes (9): AURKA BUB1 CIT HSPB8 MKI67 NCAPG NEK2 NUF2 TRPM8

Column: 41598_2019_46064_MOESM2_ESM.xlsx-87_gene_TCC_Dataset-Unnamed_1
Caption: clinical significance of HOXTAR87, we analyzed their expression in the microarray data obtained from **1**  Supplementary data set
Genes (85): ABCC4 ABHD2 ACACA ACSM1 AK5 APLN AURKA BICD1 BLM BMPR1B BUB1 C12orf75 C14orf132 CA12 CCDC138 CENPN CENPO CIT CLEC3B CLU COLEC12 CYFIP2 DAPK1 DDIT4 DIAPH3 DIP2A EGLN3 FGF13 FNBP1L FRMD6 GADD45A GASK1B GMDS GPR160 GRPR HOMER2 HSPB8 KANK2 KDM4B KIAA0319L KLK2 LCLAT1 LUZP2 MAML3 MKI67 MRPL17 MYO10 NCAPG NEDD4L NEK2 NKX3-1 NUDT9 NUF2 PHF8 PIK3AP1 PKIB PMEPA1 PTP4A3 PYGL RAB3B RAB3IP RAP1GAP RMI1 RTKN2 RTN1 SCARA3 SEL1L SGO1 SLC10A7 SLC12A7 SLC22A23 SLC4A4 SOAT1 SOX4 STK39 TM7SF2 TMEM100 TMSB15A TP53INP1 TRPM8 TTK TTLL6 UCK2 WWC1 ZWILCH

Column: 41598_2019_46064_MOESM2_ESM.xlsx-GSE21034-HOTPAM9-Supporting_data_Table_4_GSE21034_HOTPAM9; 41598_2019_46064_MOESM2_ESM.xlsx-GSE67980-Supporting_data_table_13_GSE67980_Gene_expression_data_from_circulating_tumor_cells
Caption: clinical significance of HOXTAR87, we analyzed their expression in the microarray data obtained from **1**  Supplementary data set
Genes (10): AURKA BUB1 CIT HOXB13 HSPB8 MKI67 NCAPG NEK2 NUF2 TRPM8

Column: 41598_2019_46064_MOESM2_ESM.xlsx-t-test_GSE6919-Violin_plot-Supporting_data_table_10_Table_t-test_metastatic_vs_primary_GSE6919
Caption: clinical significance of HOXTAR87, we analyzed their expression in the microarray data obtained from **1**  Supplementary data set
Genes (7): AURKA BUB1 CIT HSPB8 MKI67 NCAPG NEK2

Column: 41598_2019_46064_MOESM2_ESM.xlsx-GSE101607-Supporting_data_Table_11_GSE101607_Expression_Data
Caption: clinical significance of HOXTAR87, we analyzed their expression in the microarray data obtained from **1**  Supplementary data set
Genes (9): AURKA BUB1 HOXB13 HSPB8 MKI67 NCAPG NEK2 NUF2 TRPM8

Column: 41598_2019_46064_MOESM2_ESM.xlsx-ChIP_primers-ChIP_primers
Caption: clinical significance of HOXTAR87, we analyzed their expression in the microarray data obtained from **1**  Supplementary data set
Genes (7): AURKB BUB1 CIT HSPB8 NCAPG NUF2 TRPM8

Column: 41598_2019_46064_MOESM2_ESM.xlsx-qRT-PCR_primers-qRT-PCR_primers
Caption: clinical significance of HOXTAR87, we analyzed their expression in the microarray data obtained from **1**  Supplementary data set
Genes (12): AR AURKA BUB1 CIT HOXB13 HSPB8 MKI67 NCAPG NEK2 NKX3-1 NUF2 TMPRSS2
